Paper: PMC6567582
Source: Rummagene, which extracts columns of genes from supplementary tables. Genes are given as human symbols even where the study used another organism, and not in the table's order.

Column: 12864_2019_5813_MOESM3_ESM.xlsx-Sheet1-Table_S3_Comparative_expression_of_specific_markers_to_gastrointestinal_tract_and_immune_responses_from_gorilla_and_human_fecal_RNA-seq
Caption: genes were up-regulated in the BaAka foragers (> 5 fold, q < 0.05, Fig. **3**)  Table S3. Comparative expression of specific markers to gastrointestinal tract and immune responses from gorilla and human fecal RNA-seq (XLSX 12 kb)
Genes (25): CHST5 CXCL8 DEFA5 FCGR2A GKN1 GKN2 GPA33 IFI27 IFI6 IFITM1 IFITM2 IL32 LASP1 LCP1 LYPD8 MUC13 NFIL3 NFKBIA S100A14 S100A16 S100A6 SECTM1 SLC51A TM4SF5 TPSG1

Column: 12864_2019_5813_MOESM3_ESM.xlsx-Sheet1-Unnamed_7
Genes (26): CHST5 CXCL8 DEFA5 FCGR2A GKN1 GKN2 GPA33 IFI27 IFI6 IFITM1 IFITM2 IFNGR2 IL32 LASP1 LCP1 LYPD8 MUC13 NFIL3 NFKBIA S100A14 S100A16 S100A6 SECTM1 SLC51A TM4SF5 TPSG1

Column: 12864_2019_Article_5813.nxml--Ensembl_Id
Caption: NR gene set supported by false discovery rate-adjusted q-values (Benjamini & Hochberg correction) identified **2**  List of selected top 50 significantly differentially expressed genes from gorilla and human fecal RNA-seqFTH1ACTC1FAM9AIFITM2B4GALT5ZIC1KIAA0040MRLNFXYD3RPS25GKN1UQCRQIFI6RPS28EDF1AMMECR1LAGR3NEDD8CHCHD2NSMCE1SUCLG1FAM3DPSMB3CD151SLC51AARHGEF12LCP1ATP5MFANXA2SPINK1UQCRBSRP14FGF23RPS13ATP5F1ERABAC1FCGR2AS100A6FBXO6ETFBH2AFJHLA-DPA1COTL1RSRP1CAPN2GSNNFIL3HPRT1HDHD3TPSG1
Genes (47): ACTC1 AGR3 AMMECR1L ANXA2 ARHGEF12 ATP5F1E ATP5MF B4GALT5 CAPN2 CD151 CHCHD2 COTL1 EDF1 ETFB FAM3D FAM9A FBXO6 FCGR2A FGF23 FTH1 FXYD3 GKN1 GSN H2AJ HDHD3 HPRT1 IFI6 IFITM2 KIAA0040 LCP1 MRLN NEDD8 NFIL3 NSMCE1 RABAC1 RPS13 RPS28 RSRP1 S100A6 SLC51A SPINK1 SRP14 SUCLG1 TPSG1 UQCRB UQCRQ ZIC1

Column: 12864_2019_Article_5813.nxml--Gene_symbol
Genes (50): ACTC1 AGR3 AMMECR1L ANXA2 ARHGEF12 ATP5F1E ATP5MF B4GALT5 CAPN2 CD151 CHCHD2 COTL1 EDF1 ETFB FAM3D FAM9A FBXO6 FCGR2A FGF23 FTH1 FXYD3 GKN1 GSN H2AJ HDHD3 HLA-DPA1 HPRT1 IFI6 IFITM2 KIAA0040 LCP1 MRLN NEDD8 NFIL3 NSMCE1 PSMB3 RABAC1 RPS13 RPS25 RPS28 RSRP1 S100A6 SLC51A SPINK1 SRP14 SUCLG1 TPSG1 UQCRB UQCRQ ZIC1
